Paper: PMC3937324
Gene lists read by software from the paper's tables and supplementary files (Rummagene). Names were converted to human gene symbols, whatever the organism studied; row order is not kept.

Column: ppat.1003981.s005.xls-RIG-I_Hits_25-05-13_Ramnik_v5-Gene_Symbol
Caption: identification of a total of 226 additional novel regulators of RIG-I mediated IFNβ response (**Table S1**)  226 Regulators of RIG-I mediated IFNβ production identified by RNAi screening. 226 genes that met selection criteria are displayed in alphabetical order. Columns F-H show the results of the “stage determination assays.” Column I displays the conclusion from the “stage determination assays.” Columns K-N show the sequence of the individual siRNA that gave the phenotype. The screen used four separate siRNAs against each gene, but only those siRNAs that yielded a phenotype are shown. Column P shows the Z-score for each gene as averaged from duplicates. Column Q shows the results of meta-analysis in which we investigated whether any of the hit genes had been previously reported to undergo transcriptional upregulation by immune stimuli. In cases where such previous reports were found, the transcription-inducing stimulus is listed.(XLS)  Click here for additional data file
Genes (186): ACER1, ACOT7, ADAP2, ADCK2, ANKRA2, ANKRD9, AP2A1, APOA4, APOBEC3A, APOM, AQP3, ARHGEF3, ARID1B, ARL4D, ATP6V0D1, B3GAT1, BET1L, BMPR2, C1RL, CACNA1C, CBX8, CDC42BPA, CDK16, CHST5, CLGN, CRNN, CTSZ, CXCL8, CYP4F11, DDI1, DDX18, DDX24, DHDH, DHX38, DHX58, DLX3, DLX4, DMRTC1, DPYSL2, EIF2AK2, EPOR, ERH, EXOC3L2, FBXO44, FXYD4, GEMIN7, GJB3, GLA, GP9, GPN1, GPT, GSE1, GSPT1, GSTT2, GUCY2D, GYS1, H3-4, H3C15, HLA-E, HNRNPU, IKBKB, IL17RA, IRF3, ITK, ITPA, KCNQ3, KIF17, KLK6, KRTAP13-2, LCE3C, LLGL2, LZTR1, MAGEA2B, MAMDC4, MAML2, MESP2, MFNG, MIA2, MIEF2, MORF4L1, MPST, MTRF1L, MYL7, NEK8, NEU3, NKIRAS1, NMB, NNMT, NPHS2, NRDC, NXF1, NXPH3, NXPH4, P4HA2, PADI6, PARP4, PDGFD, PHLDA3, PI4K2B, PIGM, PKIG, PLA2G1B, PLAA, POLR2H, POLR3B, POU2F2, PPIB, PPP1R10, PRKCQ, PROZ, PRPF31, PRY, PSMB8, PSORS1C2, RAN, RASL11B, RBBP6, RBM28, REG3G, RELA, RNF135, RNF215, RPL6, RPP30, RTF1, SART1, SETDB2, SF3B1, SGCZ, SH3GL3, SIM2, SLC16A1, SLC18A1, SLC1A4, SLC29A1, SLC39A13, SLITRK6, SMPD2, SMR3B, SNRPA1, SNRPD2, SNX27, SOCS2, SOCS3, SPANXA1, SPATS1, SPRED3, SSU72, STAR, STK39, STRADB, STYK1, SUOX, SYT12, TAAR9, TBX19, THAP8, TIE1, TMEM176A, TMEM89, TNFRSF4, TNS2, TRAPPC1, TRIM21, TRIM63, TRIM64, TSKU, TSPY1, TTC17, TULP2, UBE2D3, UBL5, UBQLN2, UCN, USP2, UXT, WAC, WBP1, XPO1, ZMYND11, ZNF497, ZNF529, ZNF592, ZNF593, ZNF71, ZSCAN1
